Paper: PMC13733152
Gene lists read by software from the paper's tables and supplementary files (Rummagene). Names were converted to human gene symbols, whatever the organism studied; row order is not kept.

Column: KONI_A_2743436_SM1218.docx-4-Target_Antigen
Genes (5): CCR7 CD86 CD80 CD40 ITGAE
